Source: Rummagene, which extracts columns of genes from supplementary tables. Genes are given as human symbols even where the study used another organism, and not in the table's order.

Genes (43): C1QL1, GOSR2, MAPT, RPRML, GJC1, MYL4, KANSL1, FZD2, WNT3, DCAKD, EFCAB13, ARHGAP27, ARL17B, GFAP, GPATCH8, ITGB3, ACBD4, HEXIM2, HEXIM1, DNAAF19, KIF18B, ADAM11, CCDC43, STH, LRRC37A, LRRC37A2, SPATA32, WNT9B, SPPL2C, NPEPPS, ARL17A, PLCD3, FMNL1, DBF4B, NSF, HIGD1B, NMT1, PLEKHM1, MAP3K14, CDC27, MEIOC, EFTUD2, CRHR1
Column: 1471-2164-13-458-S1.xls-Sheet1-Gene
Caption: A principal component analysis (PCA) was applied to 38 SNPs in the 40,850,00**1**  Additional file 1Table S1. This table contains a list of genes in the 17q21.31 region and the expression probes for these genes in both datasets. ProbeIDs colored red are expressed above detection level in the corresponding dataset. Black probes represent probes available on the array, but not detectable in the tissue studied  Click here for file

Paper: PMC3582489
